Paper: PMC4349250
Source: Rummagene, which extracts columns of genes from supplementary tables. Genes are given as human symbols even where the study used another organism, and not in the table's order.

Column: cr20157x2.xlsx-H1_TPM_5-Supplementary_information_Table_S1_Candidate_gene_identification_using_whole_transcriptome_comparison
Caption: Candidate gene identification using whole transcriptome comparison  Click here for additional data file
Genes (1330): DDR1 AXIN1 TNFRSF25 EAPP TRPC4 TRDN IL17RC SLC44A1 ZMYND19 TESC DIAPH1 TAOK3 CASK SLCO3A1 SLC11A2 BAMBI SLC7A6 EFNA2 CAMK2G IFITM3 DEF6 JAG1 RPS27A LAMP2 FLOT2 STX3 MERTK FGFR2 RAC1 RHOQ CHD1L RIC8B LTB4R SWAP70 SLC9A6 LPL RAB19 RHOG GPR19 CDK14 FAM120A MMP16 SLC19A2 CCDC8 SPRY1 MAP7 P2RY11 RHEB KRAS SLC23A2 SPRED2 ADCY9 PPP1R16B GPC3 TAP2 ADCY3 PALM ESRP1 C1QBP ATP6V1G1 GABRA1 F11R STEAP2 PLEC CLIP3 CTNND1 SLC44A2 ENOX2 SLC29A2 CD63 STX6 JPH3 RAB2B DGKZ FEZ1 NPY1R CLSTN3 TNFSF9 SLC39A6 ZNF22 TBCD BCAP31 SLC4A11 DNER LAMTOR1 PARM1 CLDN7 ADGRV1 RALGPS1 ANO6 TRIM16 FGD1 PTP4A2 PDCD10 CERCAM CAP1 ANTXR2 FURIN NKD2 ARHGEF11 RASGRF2 DGKK ATP1B1 CAV2 ADD3 TLN2 APH1B ABCA3 BCAR1 CDH2 AP2M1 ORC1 ANTXR1 SMAGP ALDH9A1 RAB13 SLC16A9 PPFIBP1 PLXNA1 PCDHB2 NHERF1 FREM2 ADRA2B NISCH UNC13A HID1 GJC1 FRAS1 RTN4RL2 ADAM10 LIFR NHERF2 FLNC RHOT1 RAPH1 RAB3B DOK3 TP53I13 ENO1 NCKAP1 RAF1 TMEM127 DENND1A FLCN IL17RB GNAI3 RILPL2 GPC6 GPR63 GNAL NPFFR2 VAMP3 ABCB6 CC2D1A SEMA4D GPRC5C UNC13B PALM3 S1PR2 GNAQ LCK SLC9A5 DYNLL2 IQGAP1 EHD3 NPTN FXYD1 NUP35 PCDHA11 HLA-C SLC41A1 GNA11 SLC6A8 EZR ST6GALNAC6 SLC2A3 SLC3A2 NCSTN TTYH2 ACVR2B PTPN13 LSR STRN3 BBS4 FNBP1 P2RY1 LYPD3 DSG2 ADIPOR1 MALL RGS10 MCAM UTRN CDH1 SLC43A2 PDPN TNFRSF12A PIP4K2B RAB29 RDX PARD6G NEU1 PLAU AP2B1 PAK1 DAAM1 NECTIN3 WASHC2C TULP3 NUCB2 CIB1 PNN EPS15L1 GNB1 PCDH18 PTOV1 PLXNA3 TFRC SOD1 NCAM1 CSNK2B TNFRSF1A BBS7 DLGAP3 GOPC LRIG2 DAGLB RAB5A EIF2B1 NRAS PCDHB14 LDLR MMP24 RHEBL1 GCA GJA4 PSD3 RECK SLC6A15 SERINC3 FLVCR2 SPRED1 PODXL TTYH1 KLHL7 UCHL1 DGKD SERINC1 TRAF4 PRKACA NPTXR ARL4C RAB3D SLC52A2 PTPRK RASA1 PHKA2 CD24 HLA-DPA1 RABAC1 YY1 RYK IFNAR1 HRAS CAMKV HLA-DPB1 GCC1 BRPF1 NFASC RTN4 PALS1 KCNH2 HLA-G UAP1 DFFA ST14 DECR1 ITGAV SNX5 SLC2A8 TGFBR2 CELSR3 SLCO4C1 ANXA3 STEAP3 RABEPK PSEN2 MTMR1 GRB10 CAPNS1 GABARAP SLC17A5 PRKCG OR52A1 VLDLR MDH2 RAB5B LPAR4 L1CAM PRCP PSENEN VEZT FZD4 FBXO45 APP MAPKAP1 MARVELD2 RIT1 CTNNA1 NLGN4Y CD109 CDCA5 CAPN1 SH2B2 ARHGEF2 ITGA1 SNAP29 ADD1 MAGEE1 ZC3H15 SLC16A1 GPC1 DLG3 RASA4 CRIM1 EPS15 PAQR8 RIMS2 CNNM3 PHLDB2 HOMER3 SLC7A7 PACSIN3 ARF6 CYBRD1 IRS2 ARRB1 FLVCR1 CD46 GNG5 ADGRG5 RALA GNAI2 PCDHA4 AMBP EWSR1 XPR1 PCDHA6 ATP6V1C1 SLC7A2 USP8 PANX1 GRPR RAB10 CD52 SOCS7 DIRAS1 RAB3A CELSR2 CHRNB1 PLPP1 LIN7C CDCP1 MIB1 MICB PAQR7 TAGLN2 HLA-A GJA5 ARHGEF1 ECE1 LAIR1 AIF1 LRP6 THY1 AZI2 RAPGEF6 FASN PIP5K1A CAVIN1 STX4 RGS17 SLC12A7 NFKBIA HLA-E PKD1 NIPA1 SLC19A3 AXIN2 PRKCQ GPI GPR160 TAC1 NUMB GRB14 DYNLL1 SH3KBP1 KDR CD82 GNG11 UPF3A ERRFI1 ITCH LY6E TES CD58 RIPK1 STOM TYRO3 MGRN1 AGPS PIP5K1C GPSM1 PLPP5 ANK2 CCT3 CACNA1A IL1RAP CD81 DLG4 PCDH11X PRNP ADRA2C KARS1 GNAZ CROCC HTR3A RELL1 MPDZ ALPL CAV1 KLKB1 WWP1 SLC39A8 SLC7A11 RAB17 ITGA2 SLC29A4 CD44 LIMA1 PATJ APLP2 STIM2 CDC42SE1 AKAP10 IRS1 RAB11B ATP1A1 RAB43 WASL TIAM1 SLC20A2 SDCBP GPR143 COL1A1 ARHGEF4 MFAP3 UBR2 SCFD1 ASAP2 GNAI1 SLC27A6 VASP UBL3 DSP CLNS1A ARF5 DAGLA TNK2 PRKCD STIM1 GNG4 PIM1 GNG7 F2RL1 HEPH BMPR1A ITGB5 PCDHA12 PARD6B HAUS7 CTNNB1 RAP1A ABCC1 BBS1 STRA6 STXBP1 EFNA4 CPE GNG12 ABCA7 FLNA RAB8A GRIA4 SLC38A4 LRPAP1 PLIN2 SVIL ATP1A3 SLC4A2 UBQLN2 SMO SLC2A6 RTL8C CHRNA5 PCDHGB4 TNFRSF8 SLC6A6 PTP4A3 SLC8B1 ROR1 GRID2 FRMD6 PARD6A PLCG1 CLDN12 INPPL1 ZHX2 CD59 IRF3 CADM1 EPN1 MME CAP2 CD74 NEO1 ARAP3 MCF2L CLTA SLC7A8 TAB3 SNCA CLDN11 LUC7L3 AK1 SLC26A11 FAT3 RASL10B RPSA FAT1 AKTIP CD164 TMEM150A FGFRL1 NMT2 ADGRG2 S1PR3 VAPA EHD1 UNC5A CXCL16 PLXND1 JUP PCDHB15 SETDB1 NTM CD9 CLN3 NRN1L SRC SEMA5A ITGB1 SDC1 ADCYAP1R1 PCDHGB7 PMEL GNB2 AGER APOE VIPR1 P4HB LPAR3 ADCY5 CACNA2D2 ARL4A MET SEMA6A TJP2 VPS28 SYNE2 MEGF10 NLGN4X TLCD3A GPR176 RIC8A ADAM23 KIRREL2 NFE2L2 DPEP1 TRIB3 AIF1L VAMP8 PARD3 CD83 PCDHGA10 HTR7 HOMER2 CHIC2 PMEPA1 APLP1 TEK SLC4A3 APBA2 RHOB NAA35 SLC2A1 UBA52 ICAM3 MAGI2 PPP2CA PLD2 COL13A1 CEP162 SLC43A1 CELSR1 PPP1R9B TUB IRS4 FLT4 SLC28A2 SVIP DAB2IP PLEKHO1 HSPA8 RAB4A SLC71A1 ATP8B2 PCDHGA11 EHD2 TMEM67 MGST2 PLA2G3 RAB11FIP2 AJUBA AJAP1 IGF1R CRB3 PVR GYPC HLA-F SLC7A1 ANXA2 PIGU ADD2 UBC BBS9 PLSCR3 PRR7 CLDN6 IL17RD ADCY1 AGTRAP CLTC ATP2B4 PLAAT3 BMPR2 SLC2A13 AMER1 CLDN10 ITPRIP TIE1 STXBP3 SLC1A5 SPRY4 SHC1 EPHA2 PERP EFNA5 OCLN PTPRA TMEM8B GAP43 RAB25 PLPP2 CDH24 BICD2 MAGED1 SLC39A14 EFNA3 BCAM MAP2K1 RAB3C PTP4A1 RACK1 MFAP3L SAP18 ENPP5 FCGRT RAB9A PTPRJ TST ACHE LRP4 YIPF3 RAMP2 ZBTB33 PCDHGC3 RGS19 STRAP SERBP1 ITGA3 RTKN2 NOTCH2 BRCA1 RGMA REPS1 LPAR6 ARHGAP32 EPHB1 GBA2 SEMA4A HLA-DOA BSG SLC12A4 RHOC NPR1 GDPD2 GABRP KCND2 SLC6A9 ARHGAP1 UBAC1 GOT2 SLC16A2 PLXNB1 ARRB2 EXOC7 MACC1 IRAK1 BMF PICK1 SLC27A4 PARVB MAL2 ICOSLG VANGL2 NBEA SMAD3 KIRREL1 SCNN1A MAST1 NPR2 BRSK1 GABRA5 MSN GOLPH3 NKAIN1 GPR153 ZYX SLC26A6 B2M TSPAN4 CALD1 CDC42SE2 NSMF YES1 FRS2 SLC46A1 STEAP1 AKT1 EFR3A TNFSF11 TRIP10 SPRY2 SELENOS IL13RA1 ARFIP2 SGK1 RHOBTB1 NIBAN1 CXADR F2R RGS14 EDA BRAF ILK DGKA RGS5 SLC16A3 MREG CAT SLC50A1 ZNRF2 FZD3 PROM1 PIGY SYTL2 MARCKS SIGMAR1 EDNRB COL1A2 ROBO1 PKM B4GALT1 FZD6 PDGFRB PSMB1 PCDHAC2 NFATC3 PANX2 AFDN PCDHB5 RAP1B SIPA1L1 RALGPS2 EPCAM UPK3B PDIA6 ADGRB2 CDH4 ADSS2 PCDH10 PCDHB16 CD40 DNM2 PPL TGOLN2 TMEM25 IFNAR2 SLC7A3 NECTIN1 SRP72 RAB14 INSR EPB41 ATP5F1B KCTD12 SLC4A7 CLDN19 EFNB2 SCRIB AP2A2 WNT3 GPC2 ABCC4 CNST ATP11C SLC9A1 SLC12A6 TRPC1 AP2A1 LRP5 LRP1 VEPH1 FZD8 IFNGR2 HSPG2 COL23A1 CAMK2N1 RBSN PNPLA2 MYO6 CNTNAP2 RAB5C MBP CLCN5 DNAL4 MYO1C LIN7A FLOT1 MYD88 ADCY8 DYNC1LI1 MMP17 SCLT1 PIK3C2A ITM2B CCDC88A CDC42 CLDN3 SORBS1 RNPEP ESYT2 VAMP2 CAPN10 SLC31A1 SLC27A1 SLC71A2 EPB41L2 PKD2 ATP1B2 PLEKHA1 G3BP1 SDF4 ENO2 RAB31 MDM2 ADGRL3 FGFR3 GABBR1 NMT1 RHOA RELL2 USP14 SEMA4C FGFR4 ATP8A1 PRKCB RAB15 ARSA EPB41L5 HIC2 COMT DSC3 VAV2 SLC2A10 ADGRL2 LGR4 ARF1 RRAS MRGPRF HOMER1 MAP3K12 CD47 BBS5 PLPP3 CLSTN1 VIM SNX18 PHLDA3 BAIAP2L1 RGS12 IFI30 TRAK2 RHOT2 SYT2 TJP1 SMAD7 CCN2 IL4R PKN1 CLIC1 NCS1 SCAMP5 NIPA2 SLC1A1 PJA2 IFITM1 GNG2 EPB41L3 SLC26A2 HPN HSD17B7 MAP4K2 DTNA ITGA5 QKI F3 PIK3C2B MRAP2 LCP1 SLC12A2 JAM2 ERBB2 PSEN1 MACF1 SMAP1 CDC42EP1 NECAP1 SEZ6 PTK2 GABRA3 GPR27 MYH9 ATP6V1H ADGRL1 THEM4 JAM3 HRH2 MMP25 TMEM50B DSC2 NETO1 TSPAN12 HLA-DRB1 TAP1 SHISA9 APBB1 GPR3 GNAO1 SNX9 HYAL2 ADCY6 ATRN JMJD6 RAB26 SLC41A3 GRIK5 NKAIN4 LEPR APC SCUBE1 NF2 CR2 SLC38A5 BBS2 SLC16A5 ABCC10 GNG10 PARP14 CLDN1 HLA-DMA SSH1 ANPEP CLDN23 NRSN2 GNAS CLASP2 WWC1 SLC12A9 STXBP2 LMBR1L UBE2B EPB41L1 PRKCZ GSK3B LRRC4B PCDHA10 PPP1R16A CHRM3 TNFRSF10B ADGRA3 SYT1 BASP1 CRIPTO MYH10 MARK2 ATP5F1A RGS3 MCOLN1 TRO SLC16A10 RALB PRKAR2A ICAM1 JAG2 ATP2B1 FZD7 PLAUR SLC7A5 SLC39A3 RAB39B ADI1 STAT3 S1PR5 SEPTIN5 APH1A CSK NRP2 BEST2 PXN ERBB3 FXYD6 PCYOX1 GNA12 GRIN2D KLHL17 PSKH1 MMGT1 HM13 SORT1 CD99 PLP2 LRFN1 VAPB RAB38 RASGRP2 GPR37 RAB28 PRKCI SH3D19 CYTH1 SNAP23 CLDN4 PON2 MTHFS SLC20A1 ATP6V0A2 ATP1B3 RAB8B SLC39A1 NEU3 CLMP IGF2BP1 PRSS8 CALM2 HMOX2 SLC29A1 RAPGEF2 TTYH3 HSD17B10 ITSN1 VAMP5 PTPRU LZTS1 RGS16 HLA-DRA CDC42EP2 FZD5 DLG1 RAB35 HSP90AA1 ERLIN2 LRRC4 MAEA ADA PCDH1 NAE1 CYTH3 ANXA7 TLN1 SLC38A2 SRI RAB40C RASA3 CDON CASP10 LGALS3 DVL2 PDLIM5 SYMPK ARL4D GRK2 SEZ6L2 CNNM4 ORAI1 DDI2 MADD RAB4B SLC67A2 SLC19A1 QSOX2 AKAP12 DAG1 PDPK1 GPRIN1 TCIRG1 MAP1B ABCB10 HDLBP LRFN3 HSPB1 GNB5 ATP5PO PDE9A CASP3 ARVCF LRATD2 IFNGR1 SPTBN1 CORO1A SHROOM2 LIMS1 DNAJB4 SLK CNKSR1 CBL SLC8A2 RAB23 PKP2 MAPK8IP3 FHL1 ATP11B ENPP1 TTC8 GJA1 ACTL6A GNB4 TNFRSF10C FLNB RAB18 PTPRF SLC67A1 NOTCH1 SMURF1 FGFR1 SLC16A13 TMEFF1 SGMS1 PNPT1 CDIPT GABRB3 SLC13A3 CNTN1 PHKB ZC3H12A SLC5A3 PLSCR1 IGSF9 RAC3 ADCY2 PRKCA UBB SMURF2 LYN ATP1A2 AKT2 TCP1 CAPN2 CTNNAL1 SLCO4A1 TGFBR1 KCNS3 CD151 FNBP1L PTPN4 GNA13 TBK1 CDH3 DLG5 SLIT2 TM7SF3 NGFR SLC5A6 PHLDA1 DCHS1 RGMB DLST FERMT1 CSNK2A1 CD55 MARCKSL1 TMED1 CRCP ATP6V1A GPHN PAK1IP1 MAST2 SPATA13 ARC GPC4 SEMA7A RTN4R UBE2D3 PAK2 ACVR2A ATP6V0A1 NECAP2 NOTCH3 MAGI1 LRBA STAT2 IGSF9B CD99L2 BCL2L11 NPC1 ENPP2 ITGA9 SLC38A1 JPH1 CSPG5 RAB33A CYTH2 TNFSF12 MTFR1 ITGA6 CD2AP GABRQ TRPM4 SLC18A2 TSG101 TMEM47 AKAP7 CLIC4 DARS1 VAMP7 NLGN1 ROCK2 CDHR1 ARAP1 TBCE PREX1 CD200 DGKQ TMEM97 S100A6 LINGO1 FZD2 MICA ADAM17 RHOD SLC22A17 LPP SLC1A3 ARFGAP2 SLC30A1 CDK5R1 RAB11A SLC2A4 AP2S1 FYN GRM4 GPR161 IFITM2 VCL CARD11 VDAC1 NECTIN2 EBAG9 SERPINE1 GNA14 SLC36A1 RRAS2 HLA-B AAMP ADAM9 AKT3 ATP6V1B2 RHOF RGS2 TAB2 SHANK2 DNAJC5 CCNY EPOR PAWR BAIAP2 PIK3CD PCDHGB6 P2RX4 CSMD2 SLC2A12 TJP3 FLT1 ITGA7 LRP8 ATF4 LPAR2 CRK SCARB1

Column: cr20157x2.xlsx-H1IMR90_5-Supplementary_information_Table_S1_Candidate_gene_identification_using_whole_transcriptome_comparison
Caption: Candidate gene identification using whole transcriptome comparison  Click here for additional data file
Genes (333): ADCY1 GPC2 LRRC4B DPEP1 CD40 CLDN19 TMEM97 DSG2 CELSR3 EDA GNG7 PCDHA4 DSC3 S1PR5 SLC2A4 RAC3 STX3 NCAM1 F2RL1 PATJ ADCY5 TRPC4 RAB17 RGS16 LPL GJA5 KIRREL2 NLGN4X PCDHAC2 KLKB1 JPH3 FGFR3 CARD11 LINGO1 ENPP1 CDH1 PRKCB MALL CXCL16 DNER HPN GPR160 HTR3A ITGA7 FERMT1 KCND2 VIPR1 FRAS1 LRP8 IL17RB SEMA6A ESRP1 LYPD3 GDPD2 SLC1A3 RASGRP2 STXBP2 RAB25 SLC7A8 HID1 IL17RD NPR1 LPAR3 GCA NPFFR2 GRB14 TIE1 UPK3B LPAR4 TAC1 CDK5R1 PROM1 MCF2L HRH2 IGSF9B TIAM1 MARVELD2 CD24 NKAIN4 CD200 ARC LTB4R FGFR2 ADCY8 PLPP2 EPB41 GJA4 PALM3 RGS14 CXADR CELSR1 PDPN TJP3 NPY1R SLC27A6 RGS5 RTKN2 SLC29A2 UNC13A DSC2 SLC6A15 ACVR2B ADGRG5 CAMKV EFNA3 TMEFF1 KDR SLCO4C1 JPH1 PARD6A CHRNA5 ATP1A2 PRKCZ LSR ARHGEF4 IGSF9 LRATD2 SEMA4D FREM2 RIMS2 FZD5 GNA14 GPR3 ADRA2C GABRA3 PLA2G3 PCDH11X SLC5A6 AIF1L DDR1 SYT1 HLA-F VANGL2 GABRQ PTP4A3 ADCYAP1R1 PMEL PARM1 SLC7A3 SLCO4A1 TTYH1 APOE FLVCR1 LYN CNKSR1 DLGAP3 PARD6B GRPR NKAIN1 CASP10 HOMER2 ERBB3 TRDN AKAP7 GPR143 P2RY1 ATP8A1 NETO1 GABRB3 ALPL KCNS3 PCDHA12 ADRA2B FAT3 FLT1 GPR27 GNAL CDON ADGRL1 PRKCG TNFRSF10C HLA-DPA1 NGFR GAP43 PLAAT3 PCDHA11 CLDN4 HLA-DRA TNFRSF8 HLA-G OCLN MAP7 LCK CSMD2 CLDN3 GABRA1 MRAP2 ACHE MAST1 RTN4R NFASC CACNA2D2 PAK1 CRIPTO ADGRL2 STEAP2 NECTIN1 AXIN2 SYT2 SLC19A3 NRN1L IFITM1 SLC2A3 PRSS8 GABRA5 STRA6 GPC4 ST14 SLC29A1 PODXL PCDHB16 SLC39A14 NHERF1 PCDHA10 FZD3 ATP1A3 PCDH10 AMBP IFI30 ADCY2 TNFSF9 FXYD6 ORC1 RTN4RL2 NLGN1 TNFSF11 ABCA7 CDHR1 ATP1B2 GABRP SCUBE1 PKP2 DTNA SNCA RAB3C DGKK MREG RGMA SLC4A11 AIF1 LPAR2 ANK2 STEAP1 CNTNAP2 ADGRV1 SEMA4A VAMP8 LCP1 GRIN2D HOMER1 CDH3 ICOSLG SLC16A1 CRB3 GNAO1 SLC16A9 SCAMP5 PRKCQ MFAP3L RELL2 HLA-DRB1 CD83 PCDHB2 GRIK5 SORBS1 ADGRG2 MAL2 ABCA3 RAMP2 ENPP5 GRM4 GPC3 EPCAM CSPG5 BMF MMP16 GNG4 MEGF10 EFNA2 RAB19 LRRC4 SLC18A2 PCDHB5 JAG2 RAB39B TESC PCDH1 EPHB1 SLC8A2 GPR19 HLA-DOA L1CAM HSD17B7 CNTN1 BEST2 NLGN4Y GPRC5C PCDHA6 ADD2 CD52 CORO1A MMP24 MERTK PPL SLC38A5 CR2 MACC1 CD74 ITGA9 ARRB2 PDE9A GJA1 OR52A1 CLDN10 CLDN7 SCNN1A FLT4 LRFN1 PPP1R16B COL23A1 GRID2 MMP25 ITGA6 IRS4 F11R FLVCR2 SLC16A10 AJAP1 CLDN6 SLC39A8 UNC5A SEZ6 RHEBL1

Column: cr20157x2.xlsx-H1Tro_3-Supplementary_information_Table_S1_Candidate_gene_identification_using_whole_transcriptome_comparison
Caption: Candidate gene identification using whole transcriptome comparison  Click here for additional data file
Genes (200): TNFSF11 IGSF9 PLPP2 DPEP1 PROM1 SEZ6 MACC1 MEGF10 GPR160 CORO1A GDPD2 LRP8 TRDN TIE1 ITGA6 OR52A1 NLGN4X ADCY2 EDA PPP1R16B DLGAP3 ATP1A3 DTNA SYT2 NFASC RGS14 NGFR CACNA2D2 ADGRG2 RGMA ATP8A1 FZD3 TTYH1 CD83 NECTIN1 SLC7A3 GPR143 SLC16A1 GJA4 STEAP1 CHRNA5 GPR3 CAMKV P2RY1 PARM1 PRKCG UPK3B DNER RAMP2 IL17RB SCUBE1 SLC2A4 SLC8A2 HLA-F GABRA3 UNC5A CLDN19 ENPP5 NLGN1 ADCYAP1R1 CNTN1 CARD11 PODXL NCAM1 GPC2 GRM4 NPY1R JPH1 SNCA NKAIN1 ADCY8 GRIN2D IFITM1 IRS4 CASP10 GRID2 ADGRV1 ACVR2B EFNA3 PMEL FLT1 CSMD2 ATP1A2 KDR AKAP7 SLC16A10 SYT1 IGSF9B PTP4A3 FAT3 TNFSF9 RAB39B GNAL HLA-DOA CDHR1 ITGA7 HLA-DRA RAB17 SLC29A1 CR2 GRIK5 MMP25 GPR27 ABCA3 SLC38A5 RAB3C CXADR UNC13A AMBP ALPL CELSR3 RTN4RL2 SLCO4C1 PRKCB TESC ATP1B2 KCNS3 PRKCQ IFI30 MMP16 FXYD6 EPHB1 TAC1 CD200 GRPR RAB19 DSC3 ADD2 ADCY1 PCDHAC2 RTKN2 CLDN10 KCND2 HTR3A HRH2 KIRREL2 GJA1 ST14 GABRA5 LPAR3 NPFFR2 CD40 SLC39A14 GABRA1 SLC4A11 SEMA4A CRIPTO KLKB1 SLC18A2 HLA-DRB1 LINGO1 IL17RD HOMER2 LRRC4 CD52 FLVCR1 SCNN1A GAP43 MAST1 PCDH1 MALL PLA2G3 LPAR4 RASGRP2 PDPN AIF1 GPC4 SCAMP5 PALM3 S1PR5 COL23A1 PARD6A GABRB3 STEAP2 GNG4 NETO1 ANK2 LRRC4B MMP24 OCLN MCF2L CXCL16 PCDH11X LCK RELL2 ARC ENPP1 RHEBL1 BEST2 SEMA4D CSPG5 RAC3 ADGRL1 GPR19 NPR1 TNFRSF8 ARRB2 FLT4 TRPC4 MAL2

Column: cr20157x2.xlsx-0_3_h1NPC_3-Supplementary_information_Table_S1_Candidate_gene_identification_using_whole_transcriptome_comparison
Caption: Candidate gene identification using whole transcriptome comparison  Click here for additional data file
Genes (81): CLDN10 EDA ACVR2B MCF2L CHRNA5 MALL SCAMP5 PRKCG LPAR4 EFNA3 GABRA5 PALM3 SYT1 S1PR5 GNG4 MAST1 CSPG5 RTKN2 RGS14 LINGO1 TRPC4 GPR19 PARD6A SLC8A2 LRP8 ANK2 PTP4A3 GABRA3 ITGA7 CACNA2D2 CD200 TESC RAMP2 GRIK5 IL17RD CD40 NGFR RHEBL1 KCNS3 HLA-DRA HOMER2 PCDH11X RAC3 SNCA PMEL ATP1B2 CELSR3 CXADR HLA-DRB1 ADCY1 ADGRL1 RAB39B IGSF9 NKAIN1 HLA-DOA ARRB2 ADD2 KIRREL2 PRKCB PROM1 CDHR1 EPHB1 ATP8A1 FLT4 NECTIN1 ABCA3 RAB3C MMP16 GNAL SLC2A4 GPR143 CORO1A ADCYAP1R1 GPC2 ATP1A2 SEMA4D GPR27 NLGN1 ALPL SEMA4A DTNA
